Paper: PMC4694844
Gene lists read by software from the paper's tables and supplementary files (Rummagene). Names were converted to human gene symbols, whatever the organism studied; row order is not kept.

Column: oncotarget-06-25452.nxml--Gene_ID
Caption: in multiple targetable signaling pathways, including PLC, MAPK, RTKs (receptors with tyrosine kinase activity), P**I**  Validated mutations found in advanced melanoma patientsFAT4LRP1BWWC1FAT2TP53KRASPIK3CDBRAFIL5RANOTCH3RAC1HGFPLCH1DCCGPR98EPHB2FLT1LRP2CHRM4PDE1CNOTCH4SCN1AIL6STGRIN2AMAPK7PLCE1APOBKMT2CAMOT
Genes (29): SCN1A KMT2C MAPK7 FAT4 KRAS IL6ST BRAF TP53 IL5RA DCC FAT2 PDE1C LRP1B RAC1 FLT1 PIK3CD PLCE1 EPHB2 APOB HGF WWC1 NOTCH3 NOTCH4 GRIN2A AMOT LRP2 ADGRV1 CHRM4 PLCH1

Column: oncotarget-06-25452-s003.xlsx-Hoja1-Unnamed_1
Caption: index ≥4 mm or metastasis in 18 clinically characterized patients (clinical characteristics summarized in **Supplementary Table II**)
Genes (27): PDGFRB EDNRA JAK2 FGFR2 PDGFRA TRIO MTOR FGFR1 SYK EPHB4 AKT2 CXCR2 ERBB4 CAMK1D PTEN EPHA7 JAK3 MAPK7 EPHB6 PLCB2 PAK3 MAP2K1 BRAF ROCK2 HGF HRAS NRAS

Column: oncotarget-06-25452-s005.xlsx-Hoja1-Supplementary_table_IV_Potentially_actionable_mutations_found_in_silico_Refers_to_Figure_1
Caption: Genomic DNA was amplified using the specific oligonucleotides described in **Supplementary Table IV**
Genes (70): KIT PLCE1 ROCK2 NF2 HRAS PLCB2 RAF1 IL2RB KDR HDAC3 CDKN2A TEAD4 PIK3R1 MAP2K1 BRAF PIK3CG PKN2 EGFR GRM5 AKT1 RPTOR JAK2 CCR4 IDH1 PDGFRB MAP2K2 MST1R PIK3CB AKT2 MTOR LPAR1 TYRO3 SYK GRM3 NF1 TEAD2 PLCG1 PLCB4 PRKCQ ERBB4 EDNRA PLCH1 FGFR2 FGFR1 FLT1 NTRK3 PRKCA LATS1 PLCB1 RICTOR PIK3CA PRKCE IDH2 NRAS JAK3 JAK1 LATS2 PTEN PRKCG IL6ST IL5RA PRKCB PLCZ1 GRM2 PKN1 ROCK1 CXCR2 MAPK7 PDGFRA NTRK1
